Paper: PMC6444755
Gene lists read by software from the paper's tables and supplementary files (Rummagene). Names were converted to human gene symbols, whatever the organism studied; row order is not kept.

Column: 12931_2019_1036_MOESM1_ESM.xlsx-Table_E11_Main_annotation-Unnamed_4
Caption: major data sources—ICGC, UK Biobank, CARDIoGRAMplusC4D Consortium, and ISGC—in the overall study design (Fig. **1**)  Table S1. Summary of GWAS data. Table S2. SNP based heritability and genomic inflation factor estimated by LDSC. Table S3. Evaluation of genetic correlation between COPD and CVD related metabolic traits. Table S4. Partitioned genetic correlation between COPD and 3 cardiac traits. Table S5. Local genetic covariance analysis between COPD and RHR (only P < 0.01 shown in this table). Table S6. Local genetic coveriance analysis between COPD and HBP (only P < 0.01 shown in this table). Table S7. Local genetic covariance analysis between COPD and CAD. Table S8. Genome-wide significant loci by cross-trait meta-analysis at sentinel SNPs. Table S9. Genome-wide significant loci by cross-trait meta-analysis at sentinel SNPs. Table S10. Genome-wide significant loci by cross-trait meta-analysis at sentinel SNPs. Table S11. Detailed annotation of cross-trait meta-analysis genome-wide significant SNPs. Table S12. Fine-mapping credible set analysis for 21 top loci. Table S13. Fine-mapping credible set analysis for 22 top loci. Table S14. Fine-mapping credible set analysis for 3 top loci. Table S15. Missense variants in 99% credible set. Table S16. Missense variants in 99% credible-set. Table S17. Missense variantsin 99% credible-set. Table S18. GO biological process pathway analysis for COPD and RHR. Table S19. GO biological process pathway analysis for COPD and HBP. Table S20. GO biological process pathway analysis for COPD and CAD. Table S21. Significant overlap transcriptome-wide association analysis results. Table S22. Characterization of trait-specific association for the smoking related. Table S23. Mendelian randomization analysis between COPD and cardiac traits. (XLSX 240 kb)
Genes (34): ADGRG6 ADGRV1 ARHGAP42 BMP8A C1GALT1 CASZ1 CDH11 CFDP1 EEFSEC FAM13A GAB2 GTF2I HDAC7 HERC1 HMGA2 HSF2BP HTR4 LEMD2 PABPC4 PKN2 PLB1 RERE RIN3 RSPH6A RSRC1 SLC35F3 STN1 SYNPO2L TMEM219 TNRC6A TNS1 WDR20 ZDHHC18 ZFPM2

Column: 12931_2019_1036_MOESM1_ESM.xlsx-Table_E15_COPDRHR_FM_anno-Unnamed_3
Genes (5): MACF1 MLN RIN3 SYNPO2L TNS1

Column: 12931_2019_1036_MOESM1_ESM.xlsx-Table_E17_COPDCAD_FM_anno-Unnamed_3
Genes (5): DMPK EML2 ERCC1 FBXO46 GIPR

Column: 12931_2019_1036_MOESM1_ESM.xlsx-Table_E21_TWAS_overlap-Unnamed_1
Genes (13): CHRNA5 DNAJA4 DSP EIF3CL HLA-DMA LAMB1 MRPS6 PLEC RIN3 RPN1 RUVBL1 THSD4 TSPAN3
